Source: Rummagene, which extracts columns of genes from supplementary tables. Genes are given as human symbols even where the study used another organism, and not in the table's order.

Genes (1807): HGFAC DOK7 STUB1 RUFY3 CREBBP ACR KRABD3 SSNA1 RNF212 NDUFS7 MLST8 HRH3 SH2D3A TMEM204 LHPP GRSF1 TFF2 NEK2 R3HDM4 TNFRSF14 NPBWR2 JMJD8 DMKN RTN2 PRDM7 STXBP5L TLR8 CINP ADGRB1 TNNI3 EDRF1 TFF1 ERCC1 SLC39A3 GPIHBP1 PAXX PER2 NDUFAF8 QTRT2 MTHFSD ADAMTS3 SHROOM3 BRWD1 AURKAIP1 NRBP2 TOR4A TNNI2 ZNF500 TCF3 TNFSF9 GFER NAA60 SLC2A6 ASB10 GSK3B RPL22 RHBDL1 GARIN5B TBL3 TUBB4B IL17REL AGAP1 CPLX1 RCHY1 YBEY COL6A1 RAB9A CTSD COL18A1 FASN ARSH TRAF3 CC2D2A TBXT ETV2 LRFN3 SMIM24 ZC3H3 LRG1 RAX2 TMIGD2 ABLIM2 MUC16 MRPL54 BATF3 KLK6 TNFRSF18 TCEA2 ADGRE1 FANCA CRIP2 RHOT2 GPR156 GIPR MTHFD2L GATA5 CHMP6 HAUS3 UTP3 FSD1 TRAF7 EEF2 POLR2E PPP1R26 DEF8 FAM53B GARIN5A HMG20B AGPAT2 NKAIN4 ATP6V0C CEACAM18 TPGS1 STMN3 MAFK DRC4 GALNT11 CLDN6 KNDC1 ICMT LONP1 KDM7A MYPOP DGAT1 FOXF1 DAZAP1 TMEM129 RETNLB CDT1 CIMAP1A UHRF1 BCCIP CLBA1 HTR5A ILKAP TJP3 HS3ST1 DOHH ARHGAP39 CLDND2 WFS1 NDUFB10 TMEM176A WDR1 PRMT1 RAB40C NOS3 FAAP100 FNDC10 KHSRP B4GALT4 TNFRSF9 FOXQ1 AMTN SCT PRPF31 DENND3 SLC7A5 MGMT RABL6 PLEC PLCH2 ADM2 PRR12 HMOX2 CDKL2 ZNF205 PTTG1IP PLIN4 EMC8 IL32 RELB CPZ KIAA0513 NR1I2 NPLOC4 CAPN10 ZNF512B ADAT3 ZSCAN10 ZBTB46 BIRC7 PLCXD2 TSSC4 PANK4 NECTIN2 RRP1B PRKAR1B DFFB TMEM141 TMSB4X DNAJC5 ABO MIOX MEFV CXCL11 IL10 SSBP1 KMT5C PCP4 COPS9 SORCS2 VAV2 SPIRE2 UPK3A WWC3 SLC67A1 TTLL8 GAL3ST2 GPT PPP1R7 HCFC1R1 ADGRA1 SLC25A22 SOX8 CRACR2B GPR35 INTS1 NPW TH SIDT1 RBM33 ANO9 ZNF786 XRCC2 EBI3 ABCA7 ODAM ARC FBXL6 UNC93A PPP2R2C FANCB KLC3 SBK2 SCGB1C1 PPP2R1A PCBP3 TGFBR3L CYTL1 SNAPC4 AKAP17A ENTPD2 ICOSLG MED25 PLAUR KREMEN2 CEACAM1 TRAPPC5 NELFB UBA6 PHLDB2 FFAR2 PRR36 RNPEPL1 GPAA1 DMPK CPT1B DHDH ERCC2 TRAF5 RNF4 TSKS ATG3 PYCR3 SBK3 FRMD1 ATP8B3 THOC6 CCNL2 KLF16 THAP4 UGT1A1 LIME1 KLHL17 ZBTB21 ARHGDIA PTK6 SUN1 SCNN1D BTBD6 ATF5 NCAPH2 AMDHD2 POLR3K TMPRSS11F MSX1 C1QTNF8 PRODH2 CKB GNA11 SPIB EREG NECTIN3 MROH1 STS BNIP3 PIGQ LRRC3 RPS15 CPNE7 HRAS ASIC3 MAFG BRAF PPP1R3D EPS8L2 DNLZ TRMT44 CALML6 SBSN ZBTB49 CENPX TAS2R38 MRGPRE TBC1D14 NOXO1 TMEM176B ZNF276 AREG RHEB PANO1 PNKP PAXIP1 MARCHF2 DVL1 SPATC1L RARRES2 KIAA0930 CFAP46 SLC75A1 TRAP1 RNF224 ADAP1 PLEKHN1 IRGQ MRPS2 SHH RPL3L CSF2RA BRICD5 SYNE4 GATD1 ALG12 CD70 TAS2R60 GLRA2 NKPD1 TELO2 CHPF2 GZMM RCOR3 ATF3 PDIA2 DBH SH3BP4 NUCB1 ELANE FEM1A SLC16A3 EPPK1 TYROBP POLRMT HDAC4 IGSF23 CHAF1A ZFPM1 ARHGAP33 KLK7 MRGPRG MMP21 ADCK5 ADPRH PUSL1 DEAF1 CREB3L3 CABLES2 IRF2BP1 ZNF282 TTLL10 NME4 CPTP B3GALT5 ANKMY1 CPXM2 DCXR DUS3L DNAJA3 SYMPK S100P MXD4 MKRN1 YY1 MROH2A IDUA CLEC2L TSC2 TIGIT HAUS5 VASP RDH13 IFT54 CRISPLD2 HMGN1 HES2 NDUFB4 TADA2B PPP1R16A OPLAH ZFR2 BOC SHD TBXAS1 FUT7 IRF3 PASK SRL PRR22 KIFC2 CAPN15 ATP5ME SPICE1 CKM HES3 DNAJC11 PTPRE ACTR3B QSOX2 CDPF1 DLL1 RAB17 WDR24 TRPM2 DMWD DPH7 LMBR1 TSPAN10 MAPK12 SIX5 FFAR1 EML2 CLEC5A BRSK2 RXRA CAPNS1 FAM163B FOXK2 EME2 MYBPC2 SH3GL1 GPSM1 FOXH1 CCDC137 ADAM8 STAP1 JAKMIP1 RPS6KA2 PNPLA6 CEACAM19 CASP2 PIGG SGTA NLRC3 GSDMD POLD1 RAC3 CXCL13 MUC2 NLRP12 STXBP2 P2RY8 GCSAM BAIAP3 MAF1 CLIP3 ISG15 HGH1 FAM120B MYL5 LYPD3 LYPD5 MID1 HTRA3 FPR2 RD3 SOX18 ALYREF TMEM278 QPCTL PPP1R27 SLC22A3 GMDS LMNTD2 CEP170B AFP GPR31 NELFA GLIS2 MMP25 STAP2 DGKQ LSM14B FCAMR FCN2 MRPL23 NUP62 STKLD1 NRARP LPGAT1 PRSS57 GLYR1 MAPK8IP3 ZBED1 C1QTNF12 TOMM40 RAB28 ZCCHC14 SPP2 VSIG10L CLDN9 DENND6B CACNG6 TNFRSF12A MAP2K7 NKX1-2 IZUMO2 PHRF1 CCDC183 SLC22A31 PAM16 CRB3 ADAMTS10 FUZ GRIN3B U2AF1L4 SAXO5 ATXN10 ZC3H18 TTC38 MSANTD1 MOSPD2 PRKCZ MIDN CERK TNFAIP2 ABHD17A PLXNB2 NADK TMEM38A TTYH1 ZNF200 CAMTA1 NSL1 CNOT3 ABCA2 GSE1 INSR KEL FOXI2 ZBTB32 CFAP99 NUB1 RPL7A SKI PRKCG CCDC57 VENTX PCNT NDUFB2 SYCE1 ONECUT3 SRRM2 GBX2 PPP1R12C POFUT2 PARK7 CTU1 GET4 TCEANC MPND ATP6V1A CLCN4 CDKN1C AP2A1 RNPS1 KLK8 AHRR ZNF775 PYCR1 SHANK3 ARHGAP8 ALKBH7 LCN12 LY6D NOM1 LSP1 ZNF398 XRCC1 CBARP GABRD IL11 KIAA0232 WDR62 MADCAM1 TEX101 TBL1X TALDO1 CD7 GUCA1C PLG PLIN3 MPG HSF1 SH3BGR MICALL2 SLC37A3 GEMIN8 MMP23B CHTF18 MAPK15 SURF6 CCR6 WFIKKN1 ISOC2 PDCD6 ELOB ACP4 RPS9 SPATA2L SFT2D1 SMOC2 USP10 CDH4 MAP2K2 ADRA2C GRAMD1C TEX36 TRPV5 LENG1 QKI CD99 CRELD2 ZNF746 VMAC QTGAL MUC5AC APLP1 LETM1 SNRNP25 P4HB AMELX PHACTR3 MTG2 LCA5L PPARA NOSIP DHX32 RNASET2 MEGF6 PRRG2 KCNAB2 GPR4 ZNF518B ACKR3 ZG16B KCNC3 TMEM52 EPS8L1 KLK5 DRD5 PTBP1 DRD3 IGF2 TRPM8 BRF1 DNMT3L SIPA1L3 RASSF6 CEP43 MEX3D CD151 TCERG1L OSCAR GNPTG CLPTM1 HELZ2 FMC1 EPGN DUSP8 TMPRSS11E YTHDF1 ZNF75A SIRAL2 RNF166 ATG9B MXRA5 MC1R CRAMP1 IL4I1 TMEM250 TAS1R3 IRF8 MRPS34 GALNS GBGT1 CDH15 FOXA3 AMBN CDK5 PNPLA2 ZBTB48 KLHL21 BHLHE23 PKMYT1 SLC38A10 PRPF6 MROH6 CTBP1 TOP1MT DBNDD1 SDHA TMEM259 PFKL ANKS3 MMEL1 MATK UNCX PPP6R2 GPR153 NPTX1 RPS21 TNFSF14 ATCAY SURF1 ACOT7 MAG RHPN1 CCDC154 PER3 PSPN MRPL41 CADM4 CHMP1A UBALD1 GTF2E1 PERM1 LRRC61 PRMT2 TFF3 AFDN OVOL3 INPP5A STK32C ABRAXAS2 ZNF750 HAGH NPB BOD1L1 GPR157 SEC16A RPL36 METTL26 EGFL7 ACTG1 ZNRF4 CCDC158 ZRANB1 CNPY1 PHF10 PPP6R1 RGS11 POGLUT1 INS GTSE1 KLK13 NAA50 HGS PIM3 KISS1R SMIM22 KLHDC7B ATG16L1 SYCE3 SLCO4A1 PRKAG2 ARL4C SHROOM2 ALKBH6 REPIN1 GRAMD4 CDC42BPB WDR86 SAG GID8 ERMARD LRPAP1 THBS2 WRAP73 RERE TLE2 ODAPH MYO1F MLPH PIGA ACSBG2 SLC45A4 YTHDC1 RNF208 DPP6 MRGBP NTHL1 TULP2 KCNH1 RPTOR NTN3 NOBOX SAMD11 ANOS1 CDCA4 THAP8 TOLLIP ADARB1 UROS PSMG3 NFIC NPRL3 ANAPC11 MRPL12 SHOX WDR87 TBP IFITM5 TMEM178B VAMP3 MAP1LC3B SLC30A1 GLI4 ANKRD17 LRRC24 UNKL BICDL2 RRP1 EPHB6 GTPBP6 PPP2R3B FDCSP TMEM190 LYAR REEP6 RBBP8NL ARHGEF5 IGSF11 PRELID3B FBLN1 NENF CRLF2 SEMA6B ATG4B ZBTB42 KLK9 SLC35A5 PLEKHA4 DYNLT2 ZGPAT DPP7 KCNQ2 NANOS2 EXD3 MTG1 MYDGF MCRIP2 BLOC1S4 SLBP RAB11FIP3 COPS8 ZNF831 AGAP3 DNAAF5 CLEC11A SEPTIN11 MXRA8 TLR7 EEF1D TMEM203 NMRK2 KLHL36 TPRG1L AOC1 MCRIP1 DRC11L PRSS37 TRAPPC10 LENG9 HMX1 CELSR1 GBX1 GPR20 AGXT MYADML2 ZNF783 PTPRS FBXL5 GPR108 KCNH2 CIRBP GCGR ANKRD65 MOV10L1 POLN WDR90 FOXF2 MPC1 LRRC26 ARRDC1 TNNT1 GPR146 ASB11 TMPRSS2 VAV1 ZNF511 DUS1L ACTL9 NKX1-1 POPDC2 HES6 DCK RGS19 TMPRSS7 CHST15 CFAP44 ZBTB7A NME3 NDOR1 GPR143 UTS2R LCN8 GRIN1 DPEP1 RPS2 SLC19A1 FBXO40 SSTR5 SIGIRR COL6A2 CCNG2 TRIM26 MAN2B2 CD209 CCNF VWA1 TMUB1 ZDHHC7 PRLH NKX6-2 CTBP2 GIMAP6 ALB EDF1 CNOT6L ZNF469 HSPB6 NPFFR2 ZNF213 HCST CPEB2 EZH2 CD200 TWIST2 JPT2 ZNF263 ZNF212 CIBAR2 SLC9A3 GYG2 FAM20C TRAPPC2 NAT14 ARSL TIMMDC1 THOP1 OPRL1 G3BP2 ATAD3A CATSPERQ LIN37 CSN2 PKDREJ PRKN CRYGN TCFL5 NPS TMEM128 CEP131 CNN2 GAK DOCK1 CPSF1 PCYT2 SSU72 PNPLA4 RNF223 RASSF7 WDR97 NOTUM NGEF SLURP1 ASPSCR1 GIMAP5 GTF2F1 FCER2 GPM6B DNASE1 TMEM175 AJAP1 PABPN1L VEGFD PDE6B ABHD16B DPPA4 PHF21B TPRN VPS28 GIPC3 ECI1 BET1L RECQL4 ANO7 CD200R1 PLA1A COL6A3 SAFB2 IGFLR1 ZNF428 TRMU WDR18 SOHLH1 LCN9 SLC49A3 CRIP1 GNG7 CIP2A REXO4 INSIG1 TSPAN4 FBXO31 ERRFI1 DUSP28 CEP72 ARL16 ZYX PET100 SAPCD2 RIBC2 SURF4 UVSSA LMF1 ASPDH DUSP22 TAGLN3 PRKX SCRIB SLC39A4 LRRC14B HAGHL CEP104 TFPT ACSF3 SIGLEC10 ECHS1 DTYMK PROSER3 PTP4A3 DECR2 USF3 ARSF HDLBP EBF3 PTPRH DENND2A HES5 RTEL1 INTS7 TCF25 TEDC1 CAPS NACC2 TUBGCP6 SARDH GPR132 PACRG HGD PRDM16 EEF1A2 LUC7L MRPL28 BANP TIGD7 UBAC1 SNAI3 PSMG1 BOK UBE2F SPATC1 ADCK2 TONSL ACAP3 NOTCH1 PACS2 TRABD MORN1 ZFYVE28 IL19 HS3ST6 CLRN3 MAN1B1 CHID1 KIRREL2 PCGF3 TACC3 BTLA ROGDI TSEN34 SCX FSTL1 FTCD ACER1 DZIP3 FAM53A SUMO3 SNAPC2 MRPL20 NCLN CBLC PIAS4 UPK1B BCAM CHRAC1 SOWAHB ARHGDIG METRNL TMPRSS11A POLQ CCDC166 SACK1H JAKMIP3 ANKRD11 ZDHHC23 DEGS2 SS18L1 ITGB2 CD80 GPR26 CPT1C PEX11G CBFA2T3 PRAP1 TSPAN32 NPDC1 FGF22 DHRSX FAM217B MYH14 TUBB4A FOXC2 TBC1D24 MSRB1 E4F1 APBA3 POLR2L CCDC78 BUB3 PDGFA RAB19 SPRN TNFRSF4 SIGLECL1 MGAM ARHGEF16 ASMT MISP CDIP1 SIK1 PRR35 AXIN1 TUBGCP2 SH3TC1 SBNO2 GRINA ADAMTSL2 CARS1 SLC25A41 CAMSAP3 LRRC58 ERFE RPLP2 SLC52A2 AFAP1 CDK10 MED22 CATSPERD TAF4 XG SYT8 CROCC2 PRR18 TRAPPC6A TRPV6 SBF1 TTLL2 XAB2 PPP2R2D GIMAP8 ADD1 ZNF414 NAPSA FANK1 SPON2 MORC1 CNTNAP2 PGGHG FN3KRP FUOM LRRC56 DGKD KCNQ1 HAS1 AGPAT3 TMEM121 LY6H CACNG8 SLC22A1 JAG2 OSBPL5 SMARCD3 SCAMP4 CCDC127 NLGN4X PPP1R13L CEACAM16 SYNGR3 RBM42 PLCXD1 CIMAP1B APRT FZR1 RGS12 TMEM210 CEACAM20 CUL1 PSMB1 RAMP1 MIER2 EGFL6 TMEM240 KLRG2 HMX2 AMN PDE10A KLK10 AJM1 CHRNA4 GRPEL1 UBN2 OFD1 LY6E GNA15 FOXC1 B3GALT6 ABHD10 CCDC187 ARHGAP45 ZNF862 CACFD1 NARF KCTD5 AKT1S1 PDCD2 AHNAK2 WEE2 CD177 CIMAP1D MGRN1 RNH1 KLHL30 MARK3 KLK14 CYSRT1 ARFRP1 ASB1 SMIM1 FNDC11 COL9A3 MUC5B IL3RA UAP1L1 SLC2A4RG PANX2 SPMAP2 BOP1 TBCB APC2 IRGC CASKIN1 NHERF2 PARM1 SIRT7 FOSB UBE3C SPG7 JRK GNB1 STK32B PIP5K1C UTS2 ASMTL AGK MYADM OGFOD3 MIB2 NUP50 FGFR3 FAM193A ARID3A BRD3 RER1 RPUSD1 CSNK1D TIGD5 TNIP2 ANKRD9 CTU2 SPATA33 SCARB2 SHANK1 TMEM80 PLIN5 PTX4 MAEA DRD4 ZNF623 RPL28 CA5A EVC2 SLC25A10 IQANK1 RSPH6A GLRX3 EFNA2 TFAP4 MLLT1 ASCL2 CLPP ARHGAP31 SHISA7 MAS1 CCNI PNPLA7 SLC26A1 ETFB ARHGEF18 COL5A1 MAFA ENAM NPHP4 CAMSAP1 TMEM238 C2CD2 CCDC61 IFITM10 TMEM184A PLEKHG4B ZNF467 GPER1 SLX9 KRTDAP MYT1 KLHDC4 BAHCC1 GSTK1 SLC17A9 SMG9 TSNARE1 NSG1 KIF1A PCP2 OTOP1 EIF5 MOB1B ABCA3 MEIOSIN PHLDA2 NDUFA11 PLPPR3 ENTPD8 H6PD AGRN DAPK3 SH3BP2 TRAPPC2L TPD52L2 FOXL1 SHARPIN AIRE CHD5 CFAP74 BLOC1S3 CALY SDF4 CARD9 PPP1R14A KMT2C CLCN7 TAS2R4 FBXW5 EXOC3 CLDN34 IRF4 TEDC2 RTP5 RFX2 PIDD1 DENND1C FSTL3 PGP LMF2 GNG13 C3 PRR5 IFT140 TYMP SLC2A5 PHPT1 HTT MVD PSMA7 EVC EHMT1 ABCB8 NAP1L4 JCHAIN RAB26 RETN GMEB2 FAHD1 METRN UPK1A CD81 NKX3-2 RANBP3 MFSD12 PAQR4 NDUFA3 RPL13 SAMD10 PEX10 GPC1 MEIOB PRPS2 TRPM5 DNAJB6 SLX4 RNF151 ASB18 CELF5 TUBB3 SYCP2 NOP14 MSLN RRAS PRDM15 DPYSL4 PDCD1 MOB2 NUDT16L1 UBE2S TMC4 TMEM86B FAAP20 APOE LCN15 TBC1D17 MUC6 VRK3 ZNF777 RNF207 CDHR5 SSC5D VPS9D1 APOC1 HIPK2 UBE2I LHX3 NOXA1 MAPK8IP2 GNRHR FARP2 C1QTNF7 GAMT ZNF598 MCM3AP ARSA TBXA2R STX18 SYT3 IL17C PDPK1 ARHGAP6 MED16 INTS11 EN2 ZBED4 NUBP2 NDUFA10 C8G TP73 DIDO1 ZFTRAF1 EPHA1 CIMIP2A NSMF SPSB3 RCOR1 ADRM1 ZFAND2A SLC33A2 REXO1 PCMTD2 RPL8 TRMT61A CDC34 PTK2 CSTB CEND1 NKG7 GRK4 RNF32 GFUS FAM234A MSL3 HSF2BP LCNL1 AGO2 PMPCA PLK5 UBE2M CLEC4G D2HGDH CDC42EP5 LRRC8E USP40 SURF2 KCNN4 SLC9C1 AGPAT4 NR1H2 CHKB MLC1 DRC11 LRRC45 TIPE1 RNF126 THEM6 UBE2J2 TMEM39A C2CD4C ZBTB20 SNED1 BSG ING5 PARP10 MCOLN1 EXOSC4 TRAPPC9 PSMD13 OGFR GC SLC25A6 EXOC3L2 EXOC3L4 MNX1 ADAMTS13 KMT2B PPP1R15A ATP5F1D MAP3K4 KDM4B DIRAS1 ACOX3 RABL3 KLK11 SHC2 LRRFIP1 STBD1 PKD1 CCDC80 NHLRC4 MTERF4 IFT38 LMTK1 AP2A2 STK25 NEU4 UCKL1 GINS2 SDHAF1 HNRNPM IGFALS PKP3 FRMPD4 PCSK4 ADAMTSL5 STPG3 RHBDF1 TTC34 NPHS1 DNAAF3 CACNA1H MROH5 GAP43 EVI5L FBXL16 DIP2A ZNF358 SCLY NTSR1 CD96 POLR2I PWP2 KCNT1 LIM2 TATDN3 TNNT3 HBM PGAP6 PWWP2B SLC25A23 RBM44 EMC10 MAMDC4 TMPRSS11D ZMYND19 SPACA6 NOC2L IRF7 GTPBP8 AFM SLC2A9 WDR5 SCRT1 LRRC47 TMEM139 SELENOO ATP6V0E2 MBOAT7 SNRPD2 SLC35E2B FTL FBXO46 OPA3 HES4 NOVA2 DNASE1L2 OAT DSCAM TNFRSF6B PAOX MTA1 CXCL8 ZNF628 MAPK11 BCL3 STK11 CCDC191 GPX4 PLD4 SLC4A2 TRIP10 CACNG7 CACTIN PDIA4 COL20A1 PUDP HCN2 FSCN2 CFAP184 OSBPL2 TMPRSS11B IGLON5 CRMP1 SEPTIN12 PALM TPK1 EDN3 LRRC27 ANKRD24 NEU2 UBN1 LSS HBZ OTOS CLNK TSPEAR PIP TBC1D22A SLC4A4 CFAP91 INPP5D SPSB1 ASB9 SOFU1 ZSCAN32 ABCF2 JOSD2 CFD MBD3 PPDPF TEPSIN RMP64 NMRAL1 HDGFL2 SLC2A7 MYLK4 CLCN1 ADAM12 SEPTIN2 DPF1 TMEM150B OXLD1 BAIAP2 LENG8 PIEZO1 KLK12 LSAMP LRRC4B GPS1 APOC2 MKI67 EEF1AKMT2 PTDSS2 PSENEN WDR27 NRTN HDAC10 ARFGAP1 FAM131B NFKBID TSR3 UBXN6 HSPBP1 FGFRL1 DACT2 SLC45A1 VASN KIF25 MRPS33 PUF60 SIRT6 DPP9 WNT7B BRSK1 OLFM1 ADCY9 BRD1 S1PR4 NSD2 CACNA1B NAPRT MARK4 TBCD DTL ASPNAT WDR45B PLPP2 TRAF2 SMC1B PDE6G PTGDS TICAM1 JPH3 ABCG1 ANAPC2 PARP12 RFNG POLR1G FAM47E UBE2G2 APOC4 DIO3 SMIM7 SRMS PRAM1 PPP2R5A HJURP CCDC27 CDH26 CLIC3 PINLYP S100B SLC34A3 LKAAEAR1 SIRT3 MYMK LAMA5 SCAF1 B4GALNT4 INPP5E ESPNL
Column: 12862_2021_1882_MOESM3_ESM.xlsx-Eutheria-genes_treshold_in_Eutheria
Caption: and b. These mean normalized values clearly show a landscape with regional accelerations (of **3**)  Additional file 3: Table S2. List of genes exceeding the threshold of a fast evolving set in Eutheria and Metatheria. There are 1,833 Eutherian genes above the threshold and 1,504 metatherian genes above the threshold. There are 345 common genes in the two gene sets

Genes (1501): RAD9A CAPG EFCAB7 VPS13D SARAF RUVBL2 SLC38A7 TUBB PITPNM3 NGEF HDLBP CALB2 CRHR2 CAPNS1 NKX2-6 MS4A1 TMEM151A RNF181 FTH1 PLEKHG2 DNAH11 RTN4RL2 RP9 IPO8 KCNA7 POU5F1 SYNE4 MRGPRE DCLK3 VSIG10L RPS11 FERD3L SGSM2 SSH3 POU6F2 ODAPH FAIM2 PRPF19 CPSF7 IGF2BP2 ACOT11 KBTBD2 CAPRIN2 COL6A2 RHBDD2 TTYH1 ERCC6L SCYL1 SCN10A ADPRH HSPBAP1 FGF20 OSTN PRODH2 RAMP1 MANSC4 GMNC HOXA1 TSR1 ALB CACNA1D PATL1 ZSWIM7 TCN2 TMEM138 ATXN10 PRSS54 CXCL11 EGR4 ADGRG5 DENND5B ZBTB3 JCHAIN GMFG SYMPK HPN DNAH6 OTOL1 CD5 IQSEC2 ABCC5 CASTOR1 GFM1 RELA ACTN4 SPEN SGIP1 TKT ZNF428 MLF1 PRAG1 POLR1F IER3 EFEMP2 PGM1 RRAS TIGIT TAF6L VPS37C VAMP8 ERGIC2 NCOR1 VPS37A NFKBIL1 KLK13 ATOH1 LRRC47 SMG9 AGMO SLC3A2 ALG6 MCHR1 TBC1D10A TCERG1L ATP13A2 IL34 TMEM41A SH2D6 PLAC8 BBS12 THSD7A AREG COPS7B FCGRT CACHD1 DNAJC16 MRPL19 SLC7A4 TET3 MTFP1 LENG8 MTHFD2L OTOS CFAP91 SYCN SYNPO2 HEPACAM2 DNAJC22 SLC7A2 NUP205 KCNJ13 URGCP SCARB2 SPATA21 WDR62 RBX1 RAVER2 KPNA1 CCNA2 DGKB ETV2 RAP1GAP2 ACP7 LRRC55 ST3GAL5 PIGY LRFN3 RPS16 MLH1 KDM2A R3HCC1 GPR156 SIDT1 ESPNL PITPNB TBC1D22A EML3 EIF3K SDAD1 C1QBP MKI67 ZBTB48 GOLGA4 CFAP20 PQBP1 QTRT2 SH2B2 SERTAD1 MS4A5 CLRN3 AGMAT STXBP5L TNFRSF1B KLHL30 KIRREL2 ZDHHC2 PDE6D OSBPL9 KAT5 LY6G6F MCRS1 CLTCL1 ZFP91 LRFN1 CLUH ECH1 PAX8 RER1 TMEM216 EHD1 TMEM82 MYPOP CNOT7 MYL10 MAT2A MAG ERFE LRRFIP2 PRX PGRMC2 SLX9 OMA1 ING5 DIS3L2 ENAM AKR1D1 NDUFA10 ZNRF3 PPM1K BLTP1 OSBPL3 FLOT1 FKBP9 TRA2B VSNL1 CMTR2 MS4A13 SNRPA ANKMY2 RAPGEF5 GPRIN3 NME8 SLC47A1 PRMT1 GINS3 RYR1 NOL9 ANO7 GPR152 GORASP1 DENND6B ARSA SCHIP1 HIP1 MPEG1 OSBP GAL3ST2 SERTAD3 TRABD2A PRRG2 SIPA1L3 FAM111A CCNL1 ANKRD17 SUGCT NAAA EXOG DHCR7 ART3 COQ8B FHAD1 SAXO6 CCDC157 ADGRG3 GPR55 NAALADL1 SMOX SFRP4 SST TRIM24 AHNAK MTUS1 FSTL1 DHDH CNTN1 BAX LTA FADS2 FBXO27 PCSK9 CELSR1 UBE2D4 KAZN ANKRD33 DCK POLR2J ADRA1D PLK4 LEPR USP1 PRPF31 GPR173 SLC16A7 PCM1 FIBP HOOK1 CCDC61 SEC24D DTX4 TTLL1 ANXA5 MRPS35 ULK2 UTP3 RSPH14 COL26A1 RNF185 ROR1 STARD3NL KANK4 ADCY5 TIMM10 DRC7 CLASP2 PLXNB2 DLEC1 RPAIN GNRH1 LIMA1 DCP1A CROCC2 PER3 TMEM179B DHCR24 ANKRD13D STPG2 SEPTIN2 HIPK4 OPA1 MYO1H LPP PAF1 CCNP RCHY1 PPP2CB MLC1 PLA2G4C ESPN MS4A10 CAB39 MED19 POLM HERC3 APLP1 UBE2F RTN3 TEX15 MBNL1 PIMREG SNRPD2 CENPB SIX5 OSBPL5 SFI1 PDCD6IP BSND TRPV2 SNED1 SF3B3 VPS8 NPFFR2 MUC21 CCDC117 KRCC1 ATP6V0A4 SUCLG1 IGFLR1 LRRTM4 SLC4A4 TMEM109 TBCB PER2 SZRD1 FUZ PLEKHG5 ACTR8 CDK13 MARK2 TMEM201 LRIG3 NDUFA6 NCKAP5L MFHAS1 PPM1L POLA2 ASAH1 TMEM147 ATP6V1A SMARCAD1 PLEKHM2 FLT3LG TMEM207 DTYMK KCTD9 TUT1 SPMIP8 CDC42EP2 SPATC1L METTL14 NOVA2 PISD P2RX3 ALKBH6 UBE2L6 FADS3 FGF3 LTBP4 MIOX SMYD4 B3GALNT1 WSCD1 SEPTIN5 NCAPH2 DIP2A DHX36 SNX15 AMBN DERL2 RAB17 NDNF ARHGAP31 DPP3 SLC25A37 CLP1 TTLL8 NFAM1 YEATS2 IGSF11 SPECC1 CBX3 ATP4A FOXI3 FOSL1 YWHAG KRTDAP FAM187B GPR4 LIM2 SYT7 DPYSL2 GSR KLHL6 BTBD18 NCCRP1 ALKBH4 DGKD MN1 MATN3 NEFH KNG1 UBXN8 EVA1A A4GALT USP15 AVPR1A DPF2 HERC6 SLC4A5 NT5DC4 FTL OPA3 U2AF1L4 CCDC87 CLSTN1 ST13 CDCA2 MRPL40 L3MBTL2 IFNL3 HNRNPA2B1 POGLUT1 DLL3 VRK3 LENG9 IGLON5 PORCN AFP SARS2 IL6 STX5 ITGA9 RBM44 PARS2 KIAA0930 PATJ DRD3 EIF4ENIF1 PIH1D1 CPT1C RBPMS PPP1R13L PTCD3 FFAR1 DOCK5 INSL5 PSMD8 ILKAP MAVS FGF2 XPNPEP3 WAS PRSS12 TSLIG3C HES2 DGKI FOXA3 TTC32 CHADL POLR1G WDCP HGD WBP2NL SMYD1 ZDHHC24 ADAM28 STC1 WDR13 PPEF2 FFAR2 PTGDR2 FGD4 ZNF319 SLITRK3 LRRC38 GADD45A KLK7 LIN54 CKAP2L COG4 ADIPOQ ADM2 IL38 TIPARP USP40 IQCJ AIPL1 NT5C3A YIF1A LSR PIGL PPP1R14A ETV5 QPCTL FBXO41 LXN TIMM50 CPM CATSPERH SCIN MTCH2 VPS41 TMEM39A PDGFRL MBOAT4 CCHCR1 LRWD1 ILDR1 RPL22 TFPT TRMU INTU ARHGAP33 VEPH1 BRD1 HORMAD2 CTNNBIP1 FRMD8 TTLL12 APLNR TFE3 CDCA5 CNOT3 PES1 ALDH3A1 HYCC1 SENP2 SLC25A34 STYXL1 NEFL RPA1 SH3GLB1 FGF12 ITM2C ARPP21 PANK4 MBOAT7 ANKRD50 NBAS IRF3 DFFB ROM1 THOC5 TUBGCP6 POLR2I RAD51AP2 NDUFA3 CIMAP2 UNC5C PIM3 GRAMD4 HAUS5 DMPK LIF STAMBP SLC47A2 ITGB3BP KCNS3 KLHL42 ST6GAL1 IL36RN EBP SHKBP1 SKAP2 FXYD5 PFKL PPP1R3B CACNA1F AMTN CHEK2 TMBIM6 POLDIP3 AGR3 EPHA2 CCDC120 POLQ CNGB1 METTL16 SYVN1 SLC20A1 SERHL2 NFE2L3 DGUOK ARL2 FAM151A DIRAS3 ATG4B FNBP4 NDUFB4 FOSB TMX2 CLIP3 NUF2 B4GALT4 PC TCF19 ATG4C RNF24 TMEM51 NIPSNAP1 GLYAT PUM2 PDCD1 NFIA BOLA3 B3GAT3 LRRFIP1 ZNF511 SCLY CTSF FCGBP PASK SAMD4B GSK3B CASR KDM3A VAC14 SPATS2 MAP6D1 RUFY3 BRMS1 CXCL9 CTNNA2 EIF2AK3 CCND1 KLC2 USO1 PPP2R2D LARP1B TTC4 ZBBX FBL ATG16L1 GYS1 CDKL2 SLC35D1 SSR3 DDB1 GC MUS81 SULT4A1 SPINDOC D2HGDH LOXL2 MED25 CTNND1 TBCCD1 UPK1B TIMMDC1 LRRTM1 NUMBL MEIOSIN ADORA2B CTU1 SNX32 HRG TTC38 CLEC4F VASP OVCA2 ZBTB32 CDCA7L SART1 SPRY1 LIN37 TMEM223 INPP5J PRDM5 FDCSP SLC25A45 MSR1 MRPL49 SELENOO MRGPRF GNAZ PURG HACD2 PSMC4 ADGRG1 DDR1 IGHMBP2 PSENEN TYMP MAD2L1 OVOL3 GTF2E1 TCF20 KIF1A ATP13A5 GLRX3 MTPN PNPLA3 DGCR2 SBF1 ARL4A LPIN1 TPCN2 SLC25A17 AK4 RACGAP1 KCND1 RTN4RL1 RABEP1 INCENP NEUROD6 ATP13A4 FGF19 SF3A1 CD6 INTS5 ZP1 RHBDD3 LIMK2 UPK1A TUSC3 MFSD8 LEPROTL1 EEPD1 REP15 MDH2 MOB1A MTHFD2 POLD4 CNOT12 CSNK2A2 CD163 KCNAB2 DYNLT5 NUDT6 CROCC TNKS HIC1 KLK9 AMPH SFXN5 ACTG2 PDE4B TBC1D17 CIMAP1B CCNG2 BMPR1B RNF103 PPP2R1A EFHD1 NOSIP ACOT7 DUSP4 GNG12 TSEN34 FGL1 HYDIN ZFPL1 EBF2 LRRN4CL MAP4K1 FETUB CADM4 MMEL1 HCST PPP1R3F TSSK2 PTPMT1 CCDC50 CLDN1 ADAM7 BLVRB SINHCAF PCNX3 DLC1 TTC21A CUX1 TTC9C MROH2A ADRA1A POLR2G TTC9B SGCZ MEOX2 SUPT5H TIMM17B KLHDC7B HSPA4L CLEC4E COPS4 DYRK1B SMC1B NPAS4 TCF7L1 COQ2 RNASEH2C GPR149 TRPM8 LYPD5 BBS1 LTBP3 SIRAL2 ANGPTL3 YPEL4 TTC22 NUP88 EXOSC9 LGALS7 ST3GAL2 CD80 RARRES1 TTC39A DHRS3 ARHGEF26 EREG CTRC TTC28 ETFB SLC33A1 RBM42 CABP4 TESMIN SERPINF1 PANX2 SNORC EPHB3 EHHADH RPS9 DTX3L CLDN5 DEPDC5 SLC13A5 GIGYF2 CFAP44 IL12A DNAJC6 SNRNP70 RASSF6 ALDH3A2 IMMT LARP4 PLAUR LRRC58 CXCL10 GRSF1 B4GAT1 SMPD4 AKAP10 PPP1R17 MASP1 IL1A EML2 ELMOD3 ETFBKMT IL12RB2 AGXT MRPL35 LRRC72 HDAC10 CAMTA1 IFT22 RANGAP1 TRABD TNFRSF25 SBSN MCCD1 KLK11 MORN1 MCM3AP RBM14 GGN CPT1A JAK1 ZP3 TGFB1 MRPL21 ERI1 PRR12 SPTBN4 FXYD3 EPGN USP53 CTSW KPNA4 WDR87 SCN1B NECAP2 NMD3 TYROBP ZDHHC5 KLK14 USF2 SLC38A5 MTMR3 DBNL MPLKIP PLPP3 UBP1 ABHD18 RNF207 LSM5 PPM1H DNM1L EAF2 PDE1C SF3B2 LGALS4 PARVB NUP50 LGI4 ANKMY1 USP24 GRID2 MS4A15 EPM2AIP1 PLCH1 PRKAA2 GOLGB1 WDR35 NANOS2 MOB1B PRDM2 LENG1 NEU2 TMEM196 SLC25A1 MRPL16 NPHP4 MB21D2 PPP2R2A CXCL13 PAK4 VPS51 VWCE NXF1 PELI3 CDSN LRFN4 CERK SSRP1 CCDC191 CLDN16 RAP1B SSC4D ERCC2 EIF1AD CD22 TTC34 VARS2 OTUD5 GPC1 TIGD2 SETD6 PATZ1 SAMM50 ODAM HSPB7 ECEL1 INPP5D PPP1CA CORO1B PPFIBP1 TACSTD2 NFKBID NR1I2 SPTSSB KBTBD4 TTC19 BCHE WDR74 MCAT NDRG4 ACAA1 GAPDHS SLC11A2 CNTF ABCF3 SLC15A2 EBF3 SDHB RALA PDE5A RETSAT GIPR SVOPL SMIM18 GRAMD1A MAPK11 PDIA5 SUV39H1 DOCK7 TP63 NDUFS3 PTTG1IP NEFM EFCAB6 FRG1 ARFGAP3 UTS2 PPFIA3 THNSL2 PHF14 NAGA CCDC85B IL23R FAM13A CD248 PRKRIP1 HSPB1 PARP14 IL1RN SYCE3 MFSD1 RINL HS1BP3 SEMA5B ORAI2 KCTD10 CABP7 ALMS1 WLS VAMP3 ZBED4 JUN RPE65 CDPF1 SMDT1 TSKS PAFAH1B1 CST6 HNRNPUL2 CELF1 UPK3B HPGDS FOXI2 SPEF1 PCNT FFAR3 ASRGL1 PGAM2 SDHAF2 KLHDC7A FAM162A PIK3CD DUSP28 HCLS1 WRN AIP GMPS RPL13A LDAH TCN1 HSPB6 FAT4 IL17REL UBE2U TKFC TPRKB GAL NPS POPDC2 SUMO3 SYP MACC1 LEKR1 GTF2H4 VWDE NLRP12 STAC IL17RB FAM47E NFKBIB CCDC91 WDR48 BBS9 SHOX2 SIPA1 ADAD1 TULP2 BCDIN3D PPP1R7 PHF13 DMKN PARVG AMN1 GRM6 DCTN6 LEPROT SLC35A2 LMF2 PTN OSR1 TPRG1 TRPC3 ELMO1 CD86 ZWINT MTMR7 IL1RAP MAPK12 RCE1 TAMALIN GGCX SMC4 RPS6KB2 ATP6V1G2 ECE2 CYRIA POFUT3 SEPTIN7 AP2M1 SCUBE1 MRPS24 PPP6R2 RRP7A MRGPRG BSCL2 MON2 KCNAB1 PLD3 PKP2 SAXO4 SLC29A2 SNX10 KCMF1 C8A FAU EEF1G HTR2B SOSTDC1 NADSYN1 MYSM1 MAPK8IP2 C1QL4 SRRM3 GAL3ST3 SPP2 FABP2 CDK20 EXO5 XBP1 DUSP11 WNT7B CATSPERG IL26 ICMT NAP1L4 JAKMIP3 IQCB1 IL22 CLDN23 SMG6 PTX3 MAP3K10 SPICE1 TMEM150A SPINT2 STX3 CARNS1 DNAJB11 FOXP3 GAP43 ZMAT5 AP5B1 DDX1 SIRT2 PADI4 PNKP HAS1 LY6G6C G3BP2 EPDR1 KLHL24 AKT1S1 YWHAH BANF1 GRIPAP1 TMPRSS12 AFM CHDH PTPRJ CCDC86 CARS1 FTCD NF2 DHX33 SLC43A3 PLCH2 IL4I1 LSAMP CRELD2 ANLN GRAMD1C GTSE1 FAM180B GPR153 IRF2BP1 OSM USP39 FGF4 NPHS1 RAP2B HNRNPL PADI3 GCFC2 USF3 FGGY RABL3 ITGB2 ZFP36 DIP2B CAPN1 SMC6 SERPING1 CD8B DTX2 RAB1B SPTBN2 NRG1 LY6G6D PTPRCAP KIFC3 AFG2A SCIMP TM2D1 SHISAL1 QRFPR SGSM3 TGOLN2 ZBTB17 TMEM213 NKX3-1 HJURP PIGZ PGLYRP1 MIX23 P3H2 GTF2E2 SYT12 COXFA4 PDCD10 SI YARS2 KMT2B SHANK3 SERPINI2 IFT80 PACS1 TSPO CHRM1 MICU3 ATF1 MIS12 THAP4 NUP54 PTPRE EWSR1 EHBP1L1 PRPH ARHGEF19 SLC25A31 LRRC10B CREB3L2 EMID1 SENP5 RSRC1 MMP15 LSS ACVRL1 KLK8 TAS1R1 TRMT9B TM7SF2 SAC3D1 NAA40 DPF1 YBEY GOT2 GNG3 ZBTB20 LGALS12 PSORS1C2 RIBC2 PKDREJ CPT1B CCDC116 PARP9 HES6 AKT2 MLPH MATCAP2 ARHGEF10L AHSG BBS7 ACTN3 KCNH3 REEP1 PARM1 TMSB10 MRPS12 MRPL11 BOK FBLN1 YIF1B BICD1 FARP2 PDLIM5 SLC35E4 MME FAM131C PLA2G3 PIM2 CDC45 CHRM2 RHOD PSMD1 TMTC1 EPS15 MPPED1 SCN5A ADCK2 PARL P2RY1 CRYGS AVL9 MED29 ESS2 TROAP AP5S1 ALDH16A1 CSN2 PLA1A TMC4 ADSL USB1 YPEL1 NUCB1 PRR14L COPS9 ASCC2 MAP3K11 SLC43A1 RCN3 MYOZ2 RPIA EXOC6B MDM2 FAM89B MSGN1 CHMP3 TDRD15 RCC2 DAB1 CPSF6 SEC22A CNOT4 SLC13A4 NAA50 ZNHIT2 SDHAF1 ITGB8 STMP1 PTHLH AP2A1 UFD1 HES5 CNOT1 TOMM7 STK32C TMEM61 CHD5 MROH7 BEST1 ZDHHC23 SMTNL1 FBLIM1 SRR CCER2 ADAMDEC1 FABP1 BNIP3L FBXO40 MAP3K13 FAR2 ADAMTS3 LIPH SCN11A ATF5 CHKB RMND5A CASP9 OVOL1 SFTA2 FBXO46 TBC1D10C HDAC6 SLC35E3 ATL3 ARL14 MTA2 CENPV PANK2 HNRNPUL1 ENTPD4 AJAP1 KDM5C SLC27A5 MNT UPK3A ITPKC PLP2 PPARA PSD4 LZIC POLR1A TRIB2 DPH1 SEC14L2 ERCC1 AOAH BICD2 IL1B KCNK6 IL2 DRG1 SERBP1 HAMP MTERF4 CFAP263 CD8A VAMP5 KATNB1 FBXO42 GANAB CAPN12 PYURF LPXN TMEM134 HOXA2 HSCB PADI2 CCS NEU4 RASGRP4 NUP107 RTN2 IGSF21 KASH5 SFTPB EP300 PEX10 NUP160 SELENOH DPYSL4 DNAI4 NPVF AGBL2 FAM180A
Column: 12862_2021_1882_MOESM3_ESM.xlsx-Metatheria-genes_treshold_in_Metatheria

Genes (345): ZDHHC23 CELSR1 EPGN ATG4B THAP4 WDR87 UTP3 PPP2R1A SIRAL2 LRRFIP1 ANO7 ACOT7 FBLN1 KLK13 VAMP3 SIX5 ETV2 CLIP3 SPATC1L AMBN IRF3 TBC1D22A ING5 LRFN3 TTYH1 FBXO40 NGEF UTS2 MORN1 DHDH GRAMD1C SYMPK SEPTIN2 MIOX SYNE4 ERCC2 LIN37 ERFE EML2 PIM3 CHKB PFKL LRRC47 PPP1R13L OVOL3 TIGIT GTF2E1 JAKMIP3 KIAA0930 HCST DIP2A HGD SMC1B CCDC191 LIM2 PPP6R2 DCK DTYMK CIMAP1B SCARB2 PER3 NOVA2 KLK7 DUSP28 SNRPD2 SDHAF1 HAS1 NPS RCHY1 PER2 ERCC1 MROH2A LENG9 ZBTB48 IGLON5 HSPB6 KIF1A RPL22 OSBPL5 UBE2F CXCL11 IGFLR1 POGLUT1 GC NAA50 NFKBID PASK SELENOO BOK CPT1C PNKP EBF3 CAPNS1 RUFY3 UPK1B GLRX3 HES6 FFAR2 CFAP91 PEX10 ENAM SBF1 ARHGAP31 CCNG2 FARP2 PRRG2 CPT1B SIDT1 FTL SUMO3 GTSE1 PTPRE ARSA AMTN KIRREL2 PPP1R7 PKDREJ IGSF11 POLR2I RASSF6 RBM42 AJAP1 RRAS HJURP CCDC61 UPK1A TBCB RBM44 RAMP1 KLK9 LRRC58 U2AF1L4 MTERF4 ALKBH6 MED25 ATF5 KLK11 ZBTB20 PPP1R14A KCNAB2 NOSIP TTLL8 ODAPH SBSN NR1I2 ZNF428 PLXNB2 DGKD KLHL30 PRR12 STXBP5L KLHDC7B ADCK2 MRGPRG TRABD CLRN3 DPF1 AGXT NLRP12 ANKRD17 ATP6V1A SHANK3 FDCSP QTRT2 USP40 FAM47E DENND6B GAP43 IL4I1 CXCL13 RTN2 ATG16L1 TRMU CDPF1 MLPH MMEL1 TYMP CERK AKT1S1 UPK3A YBEY AFM NANOS2 TMC4 PANX2 TFPT GPR156 MYPOP CDKL2 MAG SYCE3 CD80 TULP2 ILKAP SLC4A4 POPDC2 CRELD2 MKI67 DRD3 PARM1 FFAR1 AFP VRK3 PSENEN D2HGDH DPYSL4 CHD5 POLQ GIPR NDUFA10 LENG1 KLK8 MTHFD2L RAB17 MAPK11 APLP1 ANKMY1 MAPK12 ICMT VASP CTU1 GPR4 INPP5D GPC1 LENG8 PRODH2 IRF2BP1 PCNT LYPD5 TYROBP SIPA1L3 FOXI2 NDUFA3 NCAPH2 OPA3 CAMTA1 NUCB1 FBXO46 SPICE1 TRPM8 WDR62 ADPRH ATXN10 PTTG1IP TSKS SNED1 TIMMDC1 FOSB RABL3 BRD1 ADAMTS3 ZBTB32 HES2 GRAMD4 ZNF511 ETFB DMKN TBC1D17 NPHS1 HDLBP G3BP2 HES5 FUZ FTCD PRMT1 TCERG1L PPP2R2D MBOAT7 PLAUR JCHAIN PLA1A CSN2 NPHP4 ITGB2 ALB MRGPRE TUBGCP6 LSAMP WNT7B PANK4 GAL3ST2 TTC34 ESPNL KRTDAP SCLY RIBC2 SPP2 SLX9 GSK3B ZBED4 CFAP44 COPS9 CROCC2 FSTL1 DMPK MCM3AP AP2A1 KMT2B B4GALT4 VSIG10L NAP1L4 HAUS5 MAPK8IP2 CARS1 HDAC10 COL6A2 TMEM39A MLC1 RPS9 CNOT3 QPCTL CADM4 SMG9 PPARA STK32C GRSF1 PLCH2 ODAM KLK14 POLR1G OTOS MOB1B PDCD1 IL17REL RNF207 LSS NDUFB4 MEIOSIN NEU2 LMF2 NPFFR2 GPR153 RER1 NUP50 NEU4 FOXA3 EREG DFFB ARHGAP33 ADM2 USF3 TSEN34 PRPF31 TTC38 AREG
Column: 12862_2021_1882_MOESM3_ESM.xlsx-Eutheria_and_Metatheria-genes_treshold_in_Eutheria_and_Metatheria

Paper: PMC8336415
